Gene lists read by software from the paper's tables and supplementary files (Rummagene). Names were converted to human gene symbols, whatever the organism studied; row order is not kept.

Genes (9): RBM14, CNOT4, CASQ1, YWHAZ, LPCAT4, SMYD2, ARHGAP31, ATP2B2, TIE1
Column: 41598_2025_Article_31856.nxml-Table_2-Gene_Symbol

Paper: PMC12808689
